Paper: PMC7393092
Source: Rummagene, which extracts columns of genes from supplementary tables. Genes are given as human symbols even where the study used another organism, and not in the table's order.

Column: 41598_2020_69790_MOESM2_ESM.xlsx-Sheet1-Unnamed_5
Caption: related 199 genes as the more probable risk SNPs and genes for ALS (Table **S.1**)  Supplementary Table S.1
Genes (198): ABLIM2, ACADS, ADAMTS15, ADARB2, ADH1B, AGBL1, AGBL4, AMMECR1L, ANKS1B, AOPEP, ARHGAP15, ARHGDIG, ATPSCKMT, ATXN2, ATXN3, BCAR1, BORCS5, BTBD1, C1QBP, C2CD4C, C6orf15, C9orf72, CACNA2D1, CACNA2D2, CAMTA1, CAT, CBLN2, CCDC112, CCDC27, CCDC50, CCNI2, CCT5, CD96, CFAP95, CHLSN, CLCN3, CMBL, CNDP1, CNP, COL13A1, COL16A1, COL24A1, CREB3L2, CTDSPL, CX3CR1, DERL2, DHRS11, DHX33, DLGAP4, DNAH9, DNAJC5, DOCK2, DOK6, DOP1A, EFHB, EGFR, ELMO1, EP300, ERAP1, ERG, ERGIC1, EXOC4, EXT2, FCER1G, FHIP2A, FHIT, FNBP1, FOXP1, FSTL4, G6PC2, GATA4, GBP6, GDF9, GIPC1, GNG7, GPX3, GRID2, GRM4, HAUS6, HCN1, HOMER1, HPF1, HSPB8, HSPBAP1, IFNK, IL13, IL1B, IL36A, IL36B, IL36G, IL36RN, IL37, INSYN2B, IP6K2, KANSL1, KCNH7, KIAA2012, KIF3A, KLHL3, L3MBTL2, LEAP2, LIMS2, MACROD2, MAPK8, MAPK9, MCC, MEGF10, MEGF6, MEI4, MIER2, MIS12, MLN, MOB3B, MOBP, MR1, MSI2, MSRA, MTUS2, MYO3B, NALF1, NDUFC2, NDUFC2-KCTD14, NEK1, NETO1, NFASC, NTN1, NUBPL, NUP50, NXN, PALLD, PARVB, PCDH10, PCDH9, PCNX2, PCP4L1, PGGT1B, PGS1, PKD1L2, PLA2G5, POLR1A, PPP2R2D, PRKCE, PRKCH, PRKN, PSORS1C1, RAB32, RAB5A, RAPGEF5, RBFOX1, REV3L, RGS11, RGS7, RYR2, SCFD1, SEC24A, SEPTIN8, SH3BP2, SHC2, SHROOM1, SIAH2, SLCO3A1, SORL1, SOWAHA, SPACA7, SPIRE1, SPMAP2, SPOCK3, SPON2, SYNE3, TACC2, TECR, THSD7B, TMEM178B, TMEM45B, TNFAIP1, TNIP1, TNPO3, TRERF1, TRIM36, TSC22D2, TSNARE1, TSPAN33, TUBGCP3, TUSC1, TVP23C-CDRT4, UBAP2, UBE3D, UNC13A, UNC13D, UQCRQ, UTRN, WIPI2, ZCCHC10, ZFYVE28, ZNF138, ZNF385B, ZNHIT3, ZUP1
